Paper: PMC11934697
Gene lists read by software from the paper's tables and supplementary files (Rummagene). Names were converted to human gene symbols, whatever the organism studied; row order is not kept.

Column: 12864_2025_Article_11486.nxml-Table_4-Gene_names
Genes (8): MT-ATP6, MT-CYB, MT-ND1, MT-ND2, MT-ND3, MT-ND4, MT-ND5, MT-ND6
